Source: Rummagene, which extracts columns of genes from supplementary tables. Genes are given as human symbols even where the study used another organism, and not in the table's order.

Genes (50): PPP1R1A, SLC11A1, PRG2, SCO2, CHST12, TPSAB1, TLR2, ALDH3A1, KDELR3, IL11RA, GLB1L, MS4A3, LPL, USP20, CAPN2, GPR20, CRIP2, COTL1, RNH1, GPX7, FCGRT, SOX15, TPSD1, LAMB2, TSPO, FBN2, TPSB2, MT3, RHOB, MTSS1, RASGRP2, P2RY2, MSLN, PARP12, GNB5, LSP1, ADGRG1, PTGIR, CALML4, HYAL2, EPX, NCF1, BLVRA, TPK1, DNMT3B, RRAS, GRPEL1, FCGR2A, SPINK2, TARP
Column: oncotarget-09-26711.nxml--Association_Variables
Caption: data analysis method canonical correlation with projection on the most interesting statistical evidence (CC-PROMISE [**1**)  Top 50 genes identified by unstratified CC-PROMISE analysis to be significantly associated with MRD and RR at PROMISE p < 0.00001GeneMTSS1COTL1SPINK2DNMT3BCHST12LSP1RNH1GNB5TARPGRPEL1BLVRAHYAL2CAPN2MSLNUSP20SOX15TPK1FBN2CALML4TPSD1MS4A3GPR20ALDH3A1FCGRTPRG2GPR56TLR2PARP12FCGR2APTGIRNCF1PPP1R1ATPSB2SCO2GPX7CRIP2KDELR3TSPOSLC11A1RASGRP2LPLP2RY2RHOBLAMB2IL11RATPSAB1GLB1LRRASEPXMT3

Paper: PMC6003565
